Source: Rummagene, which extracts columns of genes from supplementary tables. Genes are given as human symbols even where the study used another organism, and not in the table's order.

Genes (8): SPTB C1R SVEP1 PF4 MMRN1 OIT3 VCAN MASP1
Column: JCSM-15-1883.nxml-Table_2-Gene_name; JCSM-15-1883-s003.xlsx-Supplementary_Table_S3-Unnamed_1; JCSM-15-1883-s003.xlsx-Supplementary_Table_S4-Table_S4

Genes (118): F11 APOB MMRN1 PLA2G7 PRG4 SAA4 HPX VWF THBS1 VTN F5 KRT5 C4BPB PON1 FGA HPR KNG1 CAT SERPINA1 RELN PZP APOL1 COL6A1 APOD PCYOX1 A2M KRT1 EPB42 APOA1 GAPDH KRT17 TFRC ITIH2 HBB VCAN MASP1 CD5L C1QB APOE STOM COL6A2 FCGBP HP SERPINC1 APOH RAP1B IGLL5 PRDX2 CPN2 F8 FN1 AGT PF4 KRT78 SVEP1 ALB HBD COL6A3 KRT9 TF PROS1 C3 APCS JCHAIN HRG APOM MSN FGG SDCBP ITIH1 APOC1 SSC5D C1QA LBP LOC102723407 SLC2A1 KRT10 CFH S100A8 CLU SERPING1 PRSS1 LGALS3BP SLC4A1 COLEC11 TNC JUP APOC2 C1QC ORM2 KRT6A FCN3 MBL2 KRT2 LRP1 C1R FGB ERN1 PIGR OIT3 LPA KRT16 PIP CFP APOA4 SERPINA3 ACTG1 APOF C1S LTBP1 DSP C4BPA APOC4 APOC3 SPTA1 SPTB AMBP C4A
Column: JCSM-15-1883-s003.xlsx-Supplementary_Table_S1-Unnamed_1

Genes (27): APOA4 C1R ALB COL6A1 SERPINA3 SERPING1 COL6A2 C4BPB C3 APCS APOB ACTG1 C1QB CD5L AMBP APOD CPN2 APOA1 APOE C4A COL6A3 CLU DSP C4BPA A2M C1QC AGT
Column: JCSM-15-1883-s003.xlsx-Supplementary_Table_S2-Unnamed_1

Genes (12): APOC4 APOC1 APOF EPB42 VCAN APOH APOC3 SERPINC1 APOC2 CAT C1S C1QA
Column: JCSM-15-1883-s003.xlsx-Supplementary_Table_S2-Unnamed_2

Genes (288): CSK ATP5PO DDT AMY2A AK1 ATP6AP1 CS COX5B ACTB ACO1 BHMT CD59 COMT SLC25A6 AHSG NQO1 ATP1A3 CSN3 CETP CTSC AQP5 ATP6V0A1 ATP5ME ACP1 CSE1L RHOC CTSB ARF6 COPA CTNNB1 CLDN3 ALDH2 CLIC1 CAPZB CEACAM1 ARL3 CSPG4 RHOB ADK CDK1 CST4 ACTL6A GET3 AZU1 EIF5A APRT CRK ANXA2 DDR1 CCT6A ATP6V1B2 AP2A1 DPEP1 AMY1B CAPN2 CNP CBR3 ECM1 CAV1 CD9 ANXA11 ANXA4 COL12A1 EIF4A2 ALDH3B1 ACTN1 CAPN5 CAPZA1 DPP4 SERPINB1 DPYS ATP1A1 ADSL ARF5 CD247 ALPL EEF1A1 FXYD2 AQP2 DAG1 SHROOM2 CTTN EPHA2 ARSL DEFA1 ACTN2 DYNC1H1 CTNNA1 ASNS CBR1 DMBT1 AMY1A CALM3 ENO1 FASLG BMP3 ARHGAP1 EEF1A2 DDX3X ARVCF ALCAM CAD SLC25A5 ATP4A CSTB ANXA1 CAPNS1 ALOX12 ACE DLD TPP1 C4B ANXA13 ALDOB BLMH ASAH1 EGFR ATP2B1 ATIC AHCY CA6 CALML3 BSG CDH17 ACTC1 ARF4 ALDOA ATP2B4 CAPG EEF1D CD40 CD14 ANXA5 ACTA2 EFNB1 EIF4A1 RHOA EGF ACAT2 TSPO CD53 TOR1A ANXA3 ATP6V0C ENO2 ACP3 CLTC BCR CR1 CALM1 CA4 CST3 CTSG ALDH9A1 DEFA3 BST2 CFD AP2M1 ASS1 ATP1B1 DPYSL2 CAPS ACLY DSG3 ARHGDIA SLC25A4 CAMP PTTG1IP CTH ENPEP AZGP1 CD44 ANXA6 CAPZA2 CA2 APLP2 DNAH8 EIF4G1 ADAM10 SCARB2 BTG1 A1BG ACY1 C9 CALR COL15A1 DSC2 CD86 ARF1 ANXA7 DNM2 AQP1 EEF2 AEBP1 ACAT1 ADH5 APP ANGPT1 ACTG2 DARS1 CFL1 ADH6 ARSF AP2A2 CD80 CAMK4 ATP5F1A ATP1B3 CANX ANPEP CAPN1 B2M CEACAM5 CTNND1 PARP4 APAF1 CKB ACTA1 CSN1S1 CFL2 ATP6V1E1 BPI CEL C5 SLC29A1 CRYAB AMY1C ADCY1 CST5 CALM2 CD37 RHOG CDH1 CSN2 AOX1 DSG2 CD63 DDC EEF1G APOA2 ATP6V1C1 CDC42 CLDN7 CD36 CLDN4 BLVRA BLVRB CRABP2 CD70 CSRP1 CRYZ CACNA2D1 ALDOC CTNS ALDH1A1 ATP6V1B1 MEGF8 CPD ALAD ACTN4 ENO3 ATP5F1B PLIN2 ARHGDIB ARF3 CD55 BTN1A1 ELANE ACP2 CTSD ALK AKR1B1 CALB1 DHX9 ASL BGN CD81 ATP1A2 COX4I1 ECE1 CP ATP6V1A DDX5 CRYM DDB1 COPB1 ALPP CD2
Column: JCSM-15-1883-s003.xlsx-Supplementary_Table_S2-Unnamed_3

Genes (57): F5 CFH MMRN1 MASP1 GAPDH PCYOX1 KRT10 FCN3 MSN THBS1 SDCBP JUP HRG FN1 S100A8 SERPINA1 RELN FGB KNG1 SLC2A1 HP FCGBP RAP1B APOL1 TF STOM KRT6A LPA HBD LGALS3BP PIGR FGA SLC4A1 FGG PRDX2 PROS1 MBL2 JCHAIN PIP HPR KRT17 HPX KRT2 PRG4 HBB KRT16 VWF LRP1 LBP TFRC KRT9 KRT78 KRT1 PON1 VTN KRT5 F11
Column: JCSM-15-1883-s003.xlsx-Supplementary_Table_S2-Unnamed_4

Genes (953): ABL1 DLX3 ATF1 CYP3A5 ART3 AMELX COL4A1 CYP19A1 CENPF CPE ACHE CPS1 AGL PHC2 ATP2A3 ADCY5 DNASE1L1 ELF1 BAGE DES CYP17A1 CDC6 BMP1 CBFA2T3 ACAA1 EGR1 DECR1 RUNX2 CACNB4 PLK3 CD58 DGKG DPP6 ABL2 DPH1 CRMP1 FMNL1 PARP1 EPB41L2 BCHE BDKRB2 CEBPE EGR4 SLC31A2 CTSH CYP24A1 CRYGD DUSP2 BICD1 ADRA1D BIK ADRA2B CSF1 BDNF CHN1 DPYSL3 CSNK2A2 ASPA CR2 ADA EIF2S3 COL9A3 JAG1 ANK3 BDKRB1 CFAP410 BCL2L1 ADH4 DNA2 RCAN1 AKR1C2 BUB1 C8B BPHL BRAF BBS1 ARRB1 BCL2 CNGA2 C8G CSTA ENG ELAVL2 MYRF ABO ATP1B2 DBT ATP2B2 BRCA2 TYMP BMPR1B CDO1 CNR2 CRABP1 ADM CARS1 CD79B CPOX PHOX2A CKS1B CREBL2 ACACA COX6A2 ART4 KLF6 AQP7 CASP9 BCL6 CYBA EIF2D CHD2 CCND3 DLST COX6C BIRC2 CD3E CALB2 ACADS CPB1 ECHS1 DTNA CCND2 APLP1 EMD ATOH1 CYBB CTF1 CD69 CDH5 CTBS ATP5MC3 COX7B CHRNA3 CSTF1 CASP1 ASPH DMD ADRA1B CDC25A CELSR3 BTD DNAH9 COL4A5 CRY2 CACNB3 CLC DYNC1I1 EIF4B ABCF1 ADRA1A DLAT EMP2 CLK1 CYP3A7 CSNK1E CDKN1C CRISP1 AMD1 BMAL1 CBLB ANK2 DNASE2 BPGM DAP ARSD EN1 ECT2 DRP2 RERE CAMK2B CLCNKA ZFP36L1 CD8A C3AR1 CNN3 CDH6 ARAF BCL7A CHN2 ADCY6 CHRNB1 CNR1 BCL3 SLC25A10 RHOH CRAT COX7A2 EFNA5 CSH1 ATN1 ATF4 ADARB1 CENPA CKMT2 CD74 CD1B ALPG NKX3-2 CRKL ABCB7 CDC25C CRYBA4 CAPN3 DSPP CREM EGR2 FAS AAMP COL19A1 CHKA CDSN EFNA4 DOCK3 ASGR1 APBA1 ALOX5 GSDME COX6B1 CSF3R ADSS2 AFP AUP1 DLG2 COL8A2 CASP5 DYNC1LI2 ALX3 CD1C DHCR24 ALDH3A1 AKT1 CTRL ACVR2A DMTN CBL DAPK1 ACADL COL7A1 CYP2J2 CSNK1G2 CKMT1B CHRNA5 CTLA4 CAPN6 CDH8 BRDT CDH2 DTNB CA9 CREBBP ACOX1 DLG4 CASP3 AP2S1 COX10 CHRNA4 CPB2 ACACB CYP4A11 CD7 BARD1 CSNK1A1 SARDH ACP5 AQP3 CDC20 DUSP3 ATF6B ATP5MC1 CAST BTF3 DDOST BDH1 CDH4 E4F1 EIF4EBP1 SLC26A3 ELK3 RUNX1T1 CXCR5 EML1 CXADR CD68 DST BIRC5 CDH18 CRY1 ATP6V0B ELAVL1 CDK4 CDK6 CSTF3 EMX1 CFB FOXN3 COL17A1 CYP1A1 AMPH ADORA2A CSF1R ZFHX3 CLTB ARL1 E2F6 E2F1 ADGRB2 ADGRE1 BMP6 AOC2 CD48 ADRA2C CLK3 CTNND2 EP300 CDH10 CDK11B MRPL49 ELAVL4 CA3 CASP6 C8A ADARB2 CIDEA CACNA1C CPT1B MEGF9 CBLN1 DDX11 ADRB1 ATR ECI1 AREG ATP5PF COL11A2 TIMM8A CDKN2C OSGIN2 ATP5F1D MAP3K8 CYP8B1 ATP1A4 DHODH DPAGT1 CHRM2 COX7C CKM AVPR2 EDN2 ARSA CDC25B CDKN2D CLCN7 BRCA1 BYSL CDA ATP5PB ARHGAP6 ABCA3 DOCK1 CUX1 CYP2C9 CDKN2A AIF1 CDKN1A DHX8 AADAC CLCN6 DNMT3A DIO2 BLM ATP5F1C BMPR2 CRYBA1 BNC1 COL5A2 BAG1 MARK2 ALDH1A3 ALDH1B1 CASR BCL2A1 DAB2 TRIM23 ASCL1 AMPD2 EFNB3 POLR3D CHUK CCR1 PHC1 CYP2D6 CHRNG CNGA1 ABCC6 DBI ALPI ACVR2B DMWD CDKN3 DRD5 BNIP1 RND3 AMPD3 ARSB EPB41L1 LPAR1 DCN DBN1 CYP26A1 CHD4 ERCC8 LYST RUNX3 ADCY7 ATM CD33 CD1A DPYD BBS4 CASP10 CPN1 CHEK1 ALOX5AP MPPED1 EPAS1 EIF4E AKT2 CD72 DCC DOCK2 BIRC3 AMY2B CD19 CLPS CSTF2 ABCA2 CACNB2 CDK2 CD6 ADAM8 AP3S1 CDK3 CD22 DNMT3B ENTPD2 CHRM4 BGLAP CTAG1B BMP8B CHRM1 CD27 COL8A1 ADH1C CCNT1 NAT1 ALOX15 BRS3 ANK1 ABCD1 DAPK3 CA8 ACYP2 ATP6V1G2 CDH13 SLC26A2 ELK1 CTSK DMXL1 CHI3L1 KYAT1 CYP11B1 TNFRSF17 AP1S1 CCN2 COX11 CEACAM8 AMH CDK5 GADD45A CCR5 AKR1C4 CYP27B1 ACAN BIN1 CDH16 CRIP1 EFNA1 COL10A1 CACNA1E E2F2 DDX10 AGA NUDT2 BMP2 CHD3 CNGB1 CEBPD DKC1 CD8B EDNRA E2F4 CENPC BTK CYP27A1 DDB2 CHML EIF4G2 DCX CASP4 BCL9 ELF3 ASIC2 DDIT3 DNMT1 ADORA3 BCKDHA DUT DBH ATP5MC2 DVL2 CENPE CAV2 COL4A6 KRIT1 DUSP8 CDK8 DGKA CFTR CBS CSNK1G3 BCS1L CD40LG CD34 CLCN5 DDX1 ARL4D S1PR1 CALCR CSF2RA CDKN1B LTB4R ADORA1 APEX1 COL9A1 CAV3 ARHGAP5 DNASE1L3 BAAT CLTA SCARB1 CELSR2 ANXA8L1 AIRE E2F5 COL4A2 EFNA3 MS4A1 ACVR1B CLCA1 ADD3 COL11A1 CLPTM1 ALDH3A2 BNIP3L SERPINA6 CYLD DAB1 ALAS2 ACYP1 DGKQ DRD4 ARRB2 DAXX CX3CR1 DLG1 CD3G CTBP2 CD79A ARCN1 CHD1 CCNC CCIN HAPLN1 ADRB2 CPA1 ALOX12B CACNB1 ABR TMEM258 CYB5A CPA3 EMP1 ATF3 HCN2 ADD2 C2 CLCN3 ADAR CRYBB1 CHIT1 CCR7 ELN AP1B1 AP2B1 CTBP1 ADCY3 CA11 ELF5 DUSP6 ATP12A CD4 CYP51A1 CDH11 CCNT2 EIF1AX ENTPD1 DDX6 ALAS1 CLK2 CDH15 CSF2 CES1 CLIC2 CD5 KLF5 ENTPD3 CPT1A CRIP2 ENTPD6 ATRX ACADM EMP3 EHHADH BLK CEACAM7 CRYGS CDK9 CALD1 DEFB1 ACTN3 CACNA1D CYP2F1 EDA C1QBP ELK4 EEF1B2 DGKB E2F3 COL3A1 ARG2 ARID3A C7 DLG3 C5AR1 CAMK2G DR1 ACR CHRNA7 EIF5 COL4A3 COX15 CACNA1B DCT ASTN1 CYB5R3 BST1 DCTD CTPS1 ADRB3 BFSP1 CA12 CETN2 DSC1 ALOX15B MEGF6 ADCY8 ACADSB DCK CRP CCNA2 COL13A1 NAT2 ELAVL3 CTSS CDR2 DFFA CD151 CCR6 CTSO CETN3 ARNT CAMK2D CBFB ZNHIT2 ELF4 CSNK2A1 COL1A2 CNTN1 ECM2 EN2 SERPINH1 CLN3 CALU CTSL CAMK2A COL5A1 DCTN1 ACVR1 DNM1 DSC3 ALDH7A1 BUB1B ACRV1 DYNC1I2 CALCA ATF2 EDNRB AFM DUSP1 CASP8 CCNF CHAT RUNX1 CKS2 ABAT DNASE1 TNFRSF8 CLGN DUSP7 DAD1 CYB561 CCR4 EDN3 DPT HBEGF CDC34 CHKB CHGA ADH1A CDX2 DXO CDH9 BMP7 COL16A1 DPH2 AARS1 BCKDHB DHCR7 ATP7B DHFR APEH CNN2 COL4A4 GRK3 DEFA5 DHPS CYLC2 TLE5 CHI3L2 KIF1A DOK1 EIF2B1 LRBA AQP6 BAX CHRNB2 CRYGB PRDM1 CAMLG CD38 EIF2S1 DMPK EDN1 BMI1 CD28 DNTT SLC31A1 C6 CDKN2B CPM CSF3 BAD CRYAA CTNNA2 CNTFR KLF9 CASP7 ARHGAP4 CYP2B6 CD3D DMRT1 CCNE1 ADH7 NCAN CEACAM3 COL2A1 CRHR1 CELA1 ATP2A2 ADCY2 DUSP9 AXL ELF2 CREB1 CTSZ CLCN2 AANAT DYRK1A AHR CEBPB DSCAM CYC1 COL1A1 CDK7 DLX1 BMPR1A ENSA DTYMK DRG2 DLX4 DIAPH1 CDC27 CRYBB2 CLCN4 BMP4 ADGRB1 ATP7A BAK1 CDH7 ENDOG DIO3 DAO ARG1 ABCA4 CALCB CACNA1F DGUOK DFFB ATP4B ANG BCAT1 COMP CNTF ATP5F1E ADCY9 COX6A1 ADPRH CEBPA CCNB1 TBCB CCNG1 TSC22D3 RCC1 DIAPH2 ARR3 CDS1 CLCN1 SIGLEC6 CENPB CCNH CA1 TMEM50B KLK3 ADCYAP1R1 CRYBB3 DHX15 CYP1A2 COL9A2 CNN1 AK2 AQP9 ATOX1 BOK BID ADORA2B CLN5 XIAP CACNA1S EPB41 CASP2 DNAH6 ATP2B3 EIF4EBP2 APC BMX DNAH5 ABCD2 AGER DUSP5 CEBPG ACO2 BNIP3 COCH CHM CHGB CACNA1A ACADVL BCAT2 CYP2E1 CPT2 ASCL2 FOXL2 DSG1 CCND1 AUH BBS2 CRYBA2 CST1 ACVRL1 DVL3 GPR183 CD47 CIRBP ASIC1 ADCYAP1 CCNG2 ATP2A1 EFNB2 ADGRB3 CRHR2 CLNS1A CYP2A13 AKR1C1 ADRA2A BCL2L2 GRK2 AR ABCC2 CTSV CDH3 ARL2 CSRP2 CSNK2B CHRNB3 CDC5L CST6 ABCA1 MAPK14 ECH1 SLC25A20 DBP AK4 AMFR CSNK1D DUSP4 ADH1B BNIP2 CCR3 COX8A CORT ADD1 NKX2-5 AP1G1
Column: JCSM-15-1883-s003.xlsx-Supplementary_Table_S2-Unnamed_5

Genes (1437): NPHS1 PCK1 DIP2C PTX3 DBNL PBLD GNA13 NIBAN2 PSAT1 EIF3L GRHPR FKBP1A DDAH1 NAA50 H4C7 TEKTL1 MDH2 LAMA5 SLC5A8 PARD6B LAMTOR1 POTEE GGCT CUBN NRF1 CDC42BPA TOM1 MYL12B GM2A LAMC1 NDRG1 CHMP1A TBC1D10A BPIFA2 TMEM109 FUT2 MYO15A MAGI3 IDH1 VWA1 H2AC4 FAH SFT2D2 RPSA LGALS1 MUC5AC TMEM38A ELOC RPS16 MYH13 SPATA31H1 BDH2 DNPH1 PPIB PSMD12 SERPINA4 SCGB3A1 SELP TUBA1B RARRES1 CD46 EML5 IGH GPC4 HSPA1B H3-3B NUCB2 PGD PWWP3B S100A14 UGGT1 CCT7 NAPRT PSME2 CYFIP2 KRT19 NARS1 FTCD C5orf46 CC2D1A FIGNL1 CUTA GSTA3 BUB3 KIF18B RAB1B UBA52 YWHAB PPM1L RBM3 LCP1 DNAJC7 RAB19 FDPS HSPA9 GIPC1 XRCC6 HFE RPL12 SERPINF1 TUT4 PRKCD PYGL MYH10 WDR1 CLTRN FABP3 MGAT1 ZNF571 MVP SELENOP ABCB1 RCC2 SLPI ABI1 PSMD11 NIBAN1 RAB3GAP1 RPLP0 SAA2 RAB11B STXBP1 RPS3 HLA-B SPEN PTGR1 EIF3B XRCC5 ENPP4 PEBP1 FUS BCL2L12 STK24 HNRNPL KRT4 GSTK1 TMEM59 ERMN EPHX2 MYL6 BHMT2 GLUL XPNPEP2 ITIH4 HSPA13 ACAA2 RACGAP1 SRC KPRP EHD1 GPRC5B PSMD13 HSPA2 NIPBL EPHB2 ITGA6 HRNR CDC42BPB PRDX5 SPAST P4HB VPS13D CYSRT1 B4GALT1 ACOT7 SPR AGRN VAMP3 ZDHHC1 PHGDH GRID1 RDX RAB3D AGR2 RIPOR1 CD82 FURIN CORO1B GAA TLN1 TASOR2 AKR1A1 DDAH2 C1orf116 FAM20C SLC44A2 PSCA TWF2 TNFSF10 S100A4 SRPRA SLC5A10 CLIP2 TSNAXIP1 SUCLA2 RAC3 CCT8 ITM2C STK11 EIF3C SDF4 GALK1 PPP1CA PARK7 RAB5A GCA MTAP AMN RAB6B SLC26A9 SEC31A ZNHIT6 CAND1 ACY3 ACTR1A ITLN1 MLANA UXS1 SH3BGRL EHD4 GNPTG G6PD GLIPR2 MLLT3 HINT1 PGLS TEKT3 KRT7 LAMA3 PPIA F11R HSP90AB1 PRDX1 STRIP1 MSH6 ALYREF RAB21 EHD3 RAP2C ROBO2 AIF1L SPTBN1 TAOK1 VAT1 FBP2 RAB6A KRT13 MUC7 H4C6 SLC35F6 RAB29 SNAP23 GNB3 EFEMP1 TUFM MEST TGM2 PCNA CUL3 GDF2 ACE2 FLNC TTR L1CAM ARHGEF12 ARMC9 CAVIN1 PSMC6 SAT2 GNG7 CAP1 EPHB1 GALM TTN SHMT1 PDCD6 RAB13 IGL SFI1 RNPEP TOR3A EIF6 PACSIN3 SLC39A5 BTG2 SAMM50 LGALS3 H4C1 GLB1 MYO1D PSMC5 ABCB6 PHB2 H2BC18 PLCB1 SPON2 HLA-E ARPC5L TXNDC8 PKM KALRN LRRC57 LAMC2 GDPD3 CTSA C19orf18 MYOF PTPRF HSPA1A ATP6V1H H3-3A ITGB2 ZNF486 GDI2 H2AC8 LRRK2 NHERF2 SLCO4C1 VPS4A KIF3A PGK1 PLVAP TTC17 PNP ANO6 RREB1 KRT12 CCT3 THY1 CYRIB MARCKSL1 PLTP XDH H2AC20 TUBB4B TUBB4A CFHR3 KRAS LFNG TGM1 GNAI2 H3C15 GBP6 EXOC4 GPRC5A EYS GAL3ST4 POFUT2 IGF2R CRTC2 PSMA1 SLC34A2 LPL VPS37B H4C14 TOR1B GGH HSPE1 TRMT10A FABP1 NID1 SLC12A3 SFN FSCN1 RAB8A GNAQ ANKFY1 CNOT12 HSPA1L FAM3B KIF9 GPR155 SLC5A12 SLC12A2 CEMIP EFEMP2 UMOD PSAP SLC16A1 FTH1 HSPA12A CPNE5 CES3 HLA-A VDAC3 COTL1 CYB5R1 OTUB1 AHSA1 RAB35 LYZ VIL1 GNB4 KPNB1 NUDT9 CYSTM1 TSPAN3 PKD2 SLC3A1 TMBIM1 TSPAN14 CLCA4 H4C9 POTEF PRDX6 DDX39B PTPN13 PPP2R1A NUTF2 SLC2A5 MYH3 TCP1 PYGB BROX NOX3 TUBB6 PDZK1 RNASE2 VDAC1 H2AC15 ARRDC1 TUBA3C MGRN1 ST13 KRT14 ITGB8 CDHR5 MSRA MDH1 GCNT2 UFC1 SNX33 ITSN2 QSOX1 TSG101 TKT RPL10 TXN NAPEPLD TXNDC17 PTPRO MAP7 TUBA1C SMPDL3B IARS1 C16orf89 TOMM22 SERPINB4 PRKCZ PROM1 OPTN AGR3 KRT8 ITGAV KIF3B ITGA3 RPS14 IFITM3 SNF8 PFKL NDRG2 REG4 GATD1 CHMP2B HBA2 TMEM52B ARHGAP23 AKAP9 SOD1 CMBL ADGRG2 RAB8B TKFC DERA RNASE7 NPNT DUOX2 FLNB CEMIP2 SAA1 CHMP4B RPL15 MNDA IST1 EVPL RUSC2 HBS1L DOP1B IGSF3 UPK1A PLAU CRISPLD1 TGM3 EHD2 SLC7A5 EPRS1 COLEC10 PON3 PAFAH1B2 HSPA5 LRRC26 LRP2 RPS18 SSR4 GFRA1 PLPP1 FBP1 HNRNPA2B1 HPD CFAP20 SLC4A4 GPD1 SORT1 RPSA2 GRB2 CUX2 ARL6 CHID1 RPS7 PSMB4 LRRC15 PRNP MYH14 FUCA1 EIF3H MIF SERPINB3 DNAJA2 NT5E RAB10 PHPT1 EZR DNAJC13 CRNN MTCL2 HSD17B10 ALDH8A1 GNA11 HNRNPK NPC1 CLDN5 DEFA1B SPTAN1 PSMC2 BEND7 SLC5A6 FCN2 AKR7A2 PGM1 PSMB6 PSMA4 H2BC3 PSMD3 PGAM1 PLEKHB2 DYSF HLA-DRA TC2N SLC25A1 PACSIN2 GLRX TXNDC16 ST3GAL1 MPZL2 SLC5A9 VAPA MELTF GPC1 KRT27 MMP24 SNX3 SH3BGRL3 HADHA PRKRIP1 LCN2 NEDD4 RUVBL1 FUT8 H2AC25 MASP2 H3C13 LHFPL2 GSS TSPAN6 RAPGEF3 KRT75 ABHD14B PSMA5 COBLL1 FUT3 CLIC5 RAC1 HEBP1 PKD1 SLK NPHS2 PKD1L3 MGAT4A COL18A1 ACOT11 TMEM192 PLEKHA7 NAPG ITGA4 IMPDH2 HSPG2 OLA1 RPS20 ITGA1 SPRR3 ARPC4 JADE2 HSPA6 EXT2 NDRG3 HAUS5 UBB PKHD1 FRK MME KRT25 ERO1A DIP2B ABCA7 TNPO3 GPA33 PKP3 ATAD2 SLC44A1 PLSCR3 RFC1 IGK MEP1A IFITM2 TMPRSS11B KIF15 YES1 NIN MYH8 H1-8 EPHB3 MVB12A ACTBL2 CPVL SMIM22 SLIT2 HLA-DQB1 ANXA8 SERPINB6 SHMT2 GNG5 KRT24 UBE2G1 GPT NEBL RAB34 PPFIA2 MAN2A1 GLG1 VMO1 VCL RAB27A SPAG9 PRKAR2A SLC12A9 H4C4 TPM1 SCIN TUBA3D TINAGL1 HNRNPH2 KRT73 PHB1 TSPAN15 EPHB4 RBP4 PTBP1 EPCAM RALA RAB27B TAX1BP3 VPS37D GSTA1 RAP2B TXNDC5 ZMPSTE24 OS9 PLCD1 RRAS METRNL GNB2 DNAJB1 ACSL4 RAB5B NCKAP1 ERP44 FASN TMPRSS11D VPS35 KRT76 TRAP1 SLC26A11 SORD HNMT GNB1 NHERF1 TOM1L2 GPI GABRB2 TUBB2A BCAM RAB14 SLC23A1 FKBP4 TOLLIP EDIL3 TMEM63A PLSCR1 PAGE2 KCNG2 MYO1C PAFAH1B1 PDLIM7 PIK3C2B SLC44A4 BPIFB1 MX1 SLC6A14 IRF6 SCN10A ITGB4 KRT28 MYADM SMIM24 PLEKHA1 LPO KLK1 SLC22A2 MITD1 KRT6C ELAPOR1 KHK MARCKS PSME3 MXRA5 SDC1 HTRA1 GSTM2 SMC3 RACK1 KIF12 CXCR4 CPNE8 RAB7A CCPG1 MUC13 CRYL1 NUCB1 ZNF114 SYNE1 UQCRC2 ADIRF MACROH2A1 NIT2 C1QTNF3 PPARG SLC5A2 H2BC1 PRKCH STX4 RHOF GNAI3 TARS1 CNDP2 GUSB MTNAP1 EIF4A3 C1GALT1C1 C11orf52 ARPC5 HNRNPF TM9SF2 SLC13A3 VPS4B ABCC9 COLGALT1 APPL2 TIAM2 RPS15A RAP1GDS1 ARL15 CASTOR1 H4C5 LOXL4 RAP1A H4C15 H2AC14 GSTO2 DCXR P2RX4 CCL28 LRPPRC RALB LAMB3 PTPN6 PSMA3 PTP4A2 ATP6V0D2 GLUD1 LSR HLA-DRB1 ENPP6 ALDH16A1 PKLR PCSK9 ACSM1 SERPINA5 TMPRSS2 GLO1 UEVLD FCN1 MFGE8 VPS25 SNX25 DYNC2H1 VTA1 SERINC5 H4C11 CRB3 MUC4 LRP4 TREH PRKDC YWHAH NME2 IQGAP1 EIF3I ATP6AP2 ZG16B CIB1 CNTLN CAB39L ENPP3 PMVK TUBB8 TNIK VPS50 SLC26A4 SCEL ALDH1L1 KRT79 PSMA2 HLA-DMB ADGRV1 RAB2A SLC9A3 GSTO1 RRAS2 CD274 WNT5B QPRT PAM VPS36 PRKCI VASP ITGA2 PPP1CB PEPD LGALS4 MXRA8 SNRNP200 AHCTF1 AKR7A3 MMRN2 SERINC2 TBC1D21 SORL1 DNAH7 RPL6 PRXL2B NPEPPS NAA16 COPS8 UBE2N SQSTM1 H4C2 DCTN2 EIF3A MCAM NEB TPI1 QDPR SNX12 TUBB3 RBL2 PLOD1 GCN1 PRR27 IGFALS PPP1R7 GNG12 COASY TGM4 CD24 PM20D1 CLRN3 MYO6 SERINC1 TUBA4A GFUS RPS4Y2 CHMP1B RNF213 WIZ FLOT2 TECTA NUDT5 HPGD SLC6A19 PFN1 PDCD10 GOT1 RAP2A KRT18 TGFBI GSTP1 SNX9 MOGS ANGPTL2 CYFIP1 KIFC3 PDE8A PFN2 EPN3 OLFM4 YWHAQ N4BP2L2 GSTM3 RAB22A RAB33B RPLP1 GIPC2 TUBA3E PRRC2A PDGFC CD2AP DIP2A IVL DDX19B NAPSA LIMA1 EPS8L2 OR2A4 RUVBL2 LGALS7B CLIC4 SLC6A13 EEA1 YWHAZ LAP3 ATP6V0D1 PPP2R1B MMP25 SNRPD1 SLC20A2 HPCAL1 UBL3 TUBA1A NAMPT RAB25 TBCA LAMB2 ICAM1 MOB1A CHMP5 GNPDA1 IGSF8 FUZ UBC NAGK S100A11 RHCG A2ML1 VPS13C PSMB2 THSD4 SERPINB13 IFITM1 AP4M1 TJP2 SDC4 DCD NT5C RAB15 PDCD6IP ITGB1 ACTR3 SLC22A8 GSTA2 CLIC6 H2AZ2 FLOT1 ERBB2 UGDH F7 TM7SF3 DDX21 LAMA4 B3GAT3 LAMP1 LTF PROZ HYOU1 STAMBP VAMP7 SUSD2 POTEM GEMIN4 PATJ SMC2 PLD3 KRT20 ERAP1 CHRDL2 ARMC3 HSPA4 NBR1 PCBP1 CNKSR2 NCALD VASN UPK3A GNAI1 PLXNA1 VCP BKGD GK2 UACA SUCNR1 SLC1A1 MINK1 KRT3 SMURF1 H1-5 SLC1A5 TMEM256 PLG CMPK1 HDHD2 DNAJB9 H2AC18 CHCHD3 LRP1B ATP6V0A4 ARFIP1 PPL DUSP26 SNX18 KRT15 PIK3C2A SSBP1 PLXNB2 CLTCL1 MID2 MPO HEPH RP2 SLC22A6 CHMP3 S100A16 BBOX1 SLC5A5 CKAP4 PRELP TSPAN1 RAN LRSAM1 RHEB PSMC4 UTRN MUC1 LTA4H HSPB1 ADAMTS3 CLASP1 MPST SLC3A2 H2BC21 LYPLA2 SERPINA7 GANAB ANO1 SCPEP1 BRI3BP IKZF5 SDCBP2 ARPC1A H2AC7 SRI HRAS KL CLSTN1 GFPT1 ATP6V1D H2AC21 RPS4Y1 TUBA8 MTHFD1 FAM151A GCNT3 SLC37A2 LTBP3 GBE1 DDX19A GOLGA7 ST3GAL6 FBL UPK1B PRDX4 AFDN PDIA3 LAMP2 POTEI SIAE HEBP2 PSMD2 LGALS7 GMDS NEU1 FLNA CHST1 KRT77 PRSS8 DDX23 NCSTN RPS4X CARMIL1 ANGPTL1 AASDHPPT H2AC19 HLA-DRB5 HSPD1 OXSR1 SLC5A1 CHST14 BAIAP2L1 CAPN7 HUWE1 VAMP8 RNF11 TNFSF12 PSMB3 UPK2 MUC16 SND1 TUBA4B GSN PDZK1IP1 MBD5 ATP6V1C2 TAGLN2 PKN2 SLC46A3 EPS8 B4GALT3 VPS28 PLOD3 OR11L1 HLA-G HCN3 MARVELD2 HSP90AA1 ATP6V1F HGD RYR1 SELENBP1 CHP1 BAZ1B GALNT4 RARS1 BLOC1S5 SLC22A5 EPS8L3 RPS21 SLC27A2 XPO1 C1QTNF1 HLA-C SNCG H3C14 IQGAP2 MYO1B NKX6-1 CCT4 EPPK1 AKR1B10 LMAN2 RENBP PTPN23 S100A6 RAB4B IL1RN KRT6B ABCG2 BAIAP2 HSPB8 MACROH2A2 CEP250 RAB5C SLC12A7 RAB17 RAB3B CYBRD1 UBAC1 CCT2 STIP1 GPM6A RBP5 OSBPL1A NAPA MVB12B FTL ESD PADI2 RPN1 CREB5 ACTR1B FKBP5 AHNAK ETFA CTDSPL CCT5 SLC25A3 WASL LIN7A PTPRJ RNH1 RPS27A H4C8 HECTD4 PFKP FOLR1 TUBB2B HBA1 PLOD2 NME1 PMEL VPS37C YWHAG FXYD3 VAMP1 SLC12A1 WBP2 H2AJ TLR2 PRKCA SLC9A1 STXBP4 TPRG1L GSR SETD4 RPS13 SBSN GHITM FUT6 TSPAN8 CUL4B YWHAE CHMP2A PSMB1 STAU1 MAN1A1 SEMA3G TUBB H4C16 RAB43 RPS8 CD163L1 SFRP1 MGP GRIN1 DRC9 ABCB11 S100A10 FCRLA NRAS COPB2 GPX3 PTGFRN NCCRP1 SLC13A2 VWA2 CORO1C EPHA5 MGAM CROCC RAB11A ANGPTL4 CFAP70 MYL6B MTCH2 ABCC11 LDHA HGS SEC13 HSPA8 PLS1 NXPE4 ACSL3 SLC22A11 STXBP2 RPLP2 NONO NOTCH1 SYPL1 SLC36A2 TGFBR3 ATRN FOLH1 PRCP TYRP1 PDCD2 RAB1A PTPRC P3H1 CFI SCN11A TNFSF13 AP1M1 GNB5 ATP6V1G1 H4C3 LIN7C NEDD4L PRSS23 MAP4K4 GPRASP3 TPBG TRIP10 PALS1 UBA1 MOB1B PCDHGB5 PODXL SECTM1 DNAJA1 ITGA2B ACTR2 PLEC TGFB1 ULK3 MAN1A2 FAT2 LMAN1 HAPLN3 HTATIP2 TMED2 ATP5MG RIDA S100A9 H4C12 QPCT CHMP6 ARPC2 RPS11 ITM2B SLC22A13 FGL2 PRTN3 RTN4 PTER PDIA2 LDHB MMP7 GGT1 MYH9 CRB2 ARL8A GSTCD PSMB5 GNAS EIF4H RPL8 UGP2 PDXK CDK5RAP2 NAGLU FAM209A SCRN2 APPL1 CLIC3 PEF1 UBXN6 ROCK2 GPX4 PCBD1 TACSTD2 ARL8B TTYH3 PIP4K2C GPRC5C PROM2 HSD17B4 CDHR2 UPB1 NME1-NME2 CPNE3 DNAJC3 BASP1 LAMTOR3 PDIA4 FAM20A S100P MYO5B CAB39 HSP90B1 H4C13 SLC15A2 PRDX3 NQO2 FAT1 SMO MAL2 DSTN RPL10A NPM1 PGLYRP1 MYH11 SLC22A12 UBE2V2 SH3BP4 ARPC3 THBS2 EPS8L1 SIRPA DHX34 STX3
Column: JCSM-15-1883-s003.xlsx-Supplementary_Table_S2-Unnamed_7

Paper: PMC11446689
